Paper: PMC5838192
Source: Rummagene, which extracts columns of genes from supplementary tables. Genes are given as human symbols even where the study used another organism, and not in the table's order.

Column: GHFBB-10-S129.nxml--Hub_genes
Caption: are selected as crucial genes related to colon adenocarcinoma. These genes are tabulated in **table 2**  List of 10 crucial genes related to human colon adenocarcinoma PPI network. Betweennness centrality (BC), closeness centrality (CC), stress values and disease score are presentedTP53ALBPRDM10EGFRAKT1MYCKRASSRCCDH1CTNNB1
Genes (16): AKT1, ALB, CCND1, CDH1, CTNNB1, EGFR, ERBB2, FOS, HRAS, ITGA2, KRAS, MYC, PRDM10, SRC, TNF, TP53

Column: GHFBB-10-S129.nxml--Bottleneck_genes
Genes (12): AKT1, ALB, CDH1, CTNNB1, EGFR, GUCY2C, ITGA2, KRAS, MYC, PRDM10, SRC, TP53

Column: GHFBB-10-S129.nxml--Top_5_nodes_based_on_CC
Genes (12): AKT1, ALB, CDH1, CTNNB1, EGFR, ERBB2, HRAS, KRAS, MYC, PRDM10, SRC, TP53

Column: GHFBB-10-S129.nxml--Top_5_nodes_based_on_Stress
Genes (12): AKT1, ALB, CDH1, CTNNB1, EGFR, HRAS, ITGA2, KRAS, MYC, PRDM10, SRC, TP53

Column: GHFBB-10-S129.nxml--Unnamed_1
Genes (10): AKT1, ALB, CDH1, CTNNB1, EGFR, KRAS, MYC, PRDM10, SRC, TP53
